Paper: PMC11301104
Gene lists read by software from the paper's tables and supplementary files (Rummagene). Names were converted to human gene symbols, whatever the organism studied; row order is not kept.

Column: mmc2.xlsx-Sheet1-Table_S2_The_62_down-regulated_hypermethylated_and_up-regulated_hypomethylated_genes
Genes (59): EPSTI1 IGFN1 S100A13 TSPAN14 ITGA7 TGFB1I1 GDF11 PCDH18 HOXA9 RALYL MECOM DUSP2 IFITM1 HSPB3 RBFOX1 PTGFRN YBX2 PGM1 RAB13 AMN1 NR2F1 OBSL1 TRAF3 PDLIM4 MYEF2 HOXC11 TBCK COL17A1 CTDSPL CLDN11 HDAC7 SUSD2 PCDHB4 SGCE NEGR1 TMEM229A POU3F1 MAP4 HOXA10 ZNF430 ALDH7A1 SH2D2A CEP15 FNDC4 CYP27A1 MTARC2 KIAA1217 MYO1E ZC3H12C PARP9 LGALS3 SERPINB5 ZNF608 ITPRIPL2 PRELID3B PKIB LDHB RHOD SCRN1
